Paper: PMC12020883
Source: Rummagene, which extracts columns of genes from supplementary tables. Genes are given as human symbols even where the study used another organism, and not in the table's order.

Column: mmc2.xlsx-DEGs_Empty_DMSO_-_Empty_CX5461-Unnamed_8
Genes (602): DSCC1, SESN1, THAP12, CCSAP, MAP1A, MRPL36, RIOX2, TMEM106C, ZFP90, CNNM2, ETV6, H1-3, GABBR2, PRDM1, PPP1R3B, MINDY1, USP1, LCA5L, H1-4, ENOPH1, PHACTR1, ATF3, FRMPD2, BBS9, SBF2, SLC12A6, POLH, ELAPOR1, GRN, FSD2, GPR87, SRSF7, H3C13, THOC1, PDCD2, RBM47, DNAJC9, CYP4F3, EDN2, H2BC4, HNRNPC, SESN3, ALG3, TSEN2, SRPRB, MYO19, NBPF3, BHLHE40, LARS1, EXOSC9, AMIGO2, SLC12A4, CCDC110, SERPINE1, PLEKHA4, IZUMO4, CDKN1B, LIX1, PTPN14, EPHA4, GNS, CTSC, KCP, ZNF561, MYBPC2, H2AC6, TIGAR, PPM1H, H2BC21, H2AC8, BLOC1S2, GRK3, TTC13, CHRNA6, IKBIP, POLR1C, SRSF3, SLC1A5, GDF15, UTP4, LCE1C, APOBEC3G, AMZ2, CARS1, H2AC4, MAP7D2, EVI5L, ABCA12, MRPS6, SOS2, FRMD6, AGRN, YPEL2, TEP1, NOP58, PODXL, CDC42EP3, RP2, DENND5A, AP4E1, AQP3, TCAF2, PPM1D, DERL3, CYGB, MXD1, DDB2, PECAM1, CAMP, NMT2, TRIM22, PAQR7, ISCU, HLF, GABPB1, H4C4, NEK2, CCT5, IFT70A, MDM2, MR1, TERT, PDE4B, H3C8, ANXA4, DDX21, STT3A, PCTP, H2AC20, GSS, MICALL1, BCL2, PIP5KL1, UTP15, SMARCA1, SLC30A3, AZIN1, LCE1B, NLN, AAK1, ACTN1, CENPX, UBE2H, GALNT10, GTF3A, FCRL5, MARK4, ITM2B, ACTA2, NOTCH1, RGL1, YPEL3, RRM2, PINK1, APOBEC3H, H2BC7, ERAP2, XPC, SH3PXD2A, IL27RA, TMCC2, FLAD1, PGPEP1, POLR3K, PDLIM1, ABCE1, FUCA1, MAK16, AMD1, OAT, BLVRB, EXO1, MAST4, TEX9, METTL27, H3C11, PPA1, DHFR, TMBIM1, CROT, HSPA14, WIPF2, CCNG1, BCAT1, H2BC11, ZNF385A, H2BC9, SRRD, SLC3A2, ARHGEF40, TOE1, ASPA, MTAP, STX6, CCR7, SEPHS1, KREMEN2, RIC3, TMEM97, TENT5C, CSNK1G1, PHF5A, ANKRD37, NMNAT1, KIF1B, RAD1, PNRC1, PLXNB1, EMG1, WSB1, FBXO32, H2BC12, LIF, BRIX1, RNPEP, TOB1, SLC46A1, NUP155, DHX15, ABAT, UTP25, H2AC16, PHPT1, CSKMT, DDX11, CHORDC1, INPP1, ADSS2, TM7SF3, SKP2, GNL2, PILRB, SLC27A5, LACTB, PTGS1, PUM3, ZC3H7A, MRPL21, PPFIBP1, PIK3IP1, PGF, INKA2, REEP2, STOX2, H2BC5, AFAP1L2, H2BC10, HSPG2, LRP1, NECTIN4, ARNT2, CCNE1, H2AC21, STARD9, PAK1IP1, UBE2D3, SPI1, CHST6, HCAR3, NRN1, SRGAP3, H2BC14, ACER2, PTP4A2, ERC2, UBXN8, FAM111B, SMPD3, H4C1, IRAG2, MAB21L3, H2BC15, BBC3, PLEKHA8, H2BC13, CDC45, BMP1, INTU, HMGCL, PNP, SSPN, NDUFAF4, IL4I1, GINS2, H3C1, KCTD11, CNBP, GCNT3, ARHGEF3, APAF1, CLEC7A, CYP4F2, ILF2, CALML6, FBXO2, MTHFD2L, IRF1, CDK19, ATP8B3, PRKX, RALGPS1, H4C9, KNOP1, CEACAM1, PLCD3, H2BC18, NADSYN1, PYCR1, TRIAP1, UTRN, APCDD1, MRPL24, ANAPC4, NT5DC4, TRMT61A, MRPS28, IFRD1, H1-2, AGO4, PRF1, ADAT2, CPNE5, LYRM4, H3C7, RYR1, GRIN2C, IER5, TNFRSF10D, LZTR1, NUMB, DCP1B, IL17RD, BAX, PPM1J, PCYT1B, TRMT6, CRACR2B, ZNF79, FCGR2B, SLC43A1, H4C3, ZNF774, JADE3, ZNF367, H3C12, NSF, FBXO5, ITGAM, MAP4K4, FBXO22, ATP5MC2, ATP5MC1, CASP10, DKC1, CYRIA, UBALD1, GADD45A, SLC20A1, GNL3, RFC4, LDLRAD4, MKKS, NDC1, MCM6, DNAJC2, TNFRSF10B, H2AC15, CCDC125, KEL, FXYD2, ZDHHC6, SLC35G1, PBXIP1, UNG, MNS1, AGPAT5, CCT6A, MAP1LC3B, SLFN5, SCN2A, EXOSC5, EEIG1, DDX10, CORO1A, RPL36A, CYSRT1, RHEBL1, CHCHD4, PCED1B, RBKS, RASGRF1, PIK3C2B, HAGH, LMNA, ZNF337, EPM2A, RRM2B, SEH1L, TIPIN, H2AC12, KCNN3, NUAK2, NAF1, UTP14A, MYO1A, GABARAPL2, H4C8, PTPRF, CIMAP3, PIK3R3, DENND6B, H2BC17, C16orf86, XPOT, LRP8, PCNX2, AMPD3, ZNF217, FDXR, TUBA1A, ATP2B4, CEP170B, GAMT, MNMIP1, FRAT1, CDKN2B, LACC1, ADGRA2, H3C2, SATB1, FAS, HAUS2, TP53INP1, H4C2, POLR3C, RHOC, DHX9, HNRNPR, DNAL1, ABHD4, CPT1C, MAP3K12, RBL2, PHGDH, EPRS1, PSAT1, TPP2, H2BC8, SPAG4, RRP9, TRIM3, INSIG2, GM2A, DNAJC18, PFDN2, TRA2B, RAP2B, NFAM1, AGBL5, TENT5A, RPS27L, TNFRSF1B, C5AR1, MAT2A, EIF4A1, IER3, PBLD, TSPAN31, PNKD, DNAI3, TNFRSF1A, CCP110, RCAN1, CCNE2, APOBEC3C, ALKBH2, EZH2, DNAI7, ABCC12, H4C5, QPRT, CEBPZ, H2AC14, ZNF540, TTYH3, NUDT2, COCH, TARS1, MFGE8, GART, PDCD4, PPAT, DTL, H3C10, CSPG4, RASL11A, SLBP, PRR11, H2AC13, CCND3, SRGAP2, MTURN, RPN1, LMO7, GYS1, VPS37D, ZNF473, ADM, RGS8, NFU1, TMEM132A, CHAC1, ASB2, DAPK2, CASQ2, EIF2AK4, MARCHF2, PLXNB3, FBXO27, TNFSF9, PAPLN, EIF1AX, TRAF1, SCAMP5, SERBP1, H4C13, NIP7, LITAF, ATOSB, XKR3, BMPR2, RINL, CD274, H4C6, KATNAL2, LGALS1, PIDD1, EML6, ANG, EPHB6, LCE1E, UNC13A, MORN2, VCL, DRAM1, WDR3, STARD4, SIL1, AFF3, FAM171A2, OSCP1, PHLDA1, RRN3, GUCY2C, HPS3, CALCOCO1, PLXNB2, ZMAT3, DEPTOR, ORAI3, PPIH, ITGAL, CCDC167, DENND1A, APOL6, LPP, HSP90B1, DUSP16, PCID2, BBS2, NYNRIN, DOCK9, ZWINT, GLS2, KLLN, GALNT11, RPIA, PAK6, MAPK11, TP53I3, WNT10A, SNX29, TMCO6, CDKN2C, KLHL14, TFB2M, H1-5, MAGED2, NFYA, WDR76, NTPCR, MCMBP, PNO1, NUDT14, XRCC5, FAM13C, TMEM8B, H2AC11, SORBS1, CDKN1A, CACNA1A, SYTL1

Column: mmc2.xlsx-DEGs_BCL-2_DMSO_-_BCL-2_CX5461-Unnamed_8
Genes (375): GRIN2C, PTPRF, TUBG2, PIK3IP1, MGST2, PHPT1, LSAMP, RPS27L, SDSL, INKA2, RP2, CCR7, FNIP2, H3C8, APOBEC3C, ZNF367, RINL, SPON2, CALHM1, PLAAT4, SLC30A3, COCH, LMNTD2, UPB1, ATP5IF1, CHCHD4, SORBS1, RGL1, GNS, SPR, KCP, CASQ2, SULF2, ZNF79, CFLAR, MREG, NPC2, QPRT, SKP2, DSCC1, TMBIM1, RHOC, TRMT6, AMZ2, POLH, ZMAT3, EMP3, ITM2B, MEAK7, CCDC110, PCTP, PECAM1, PRKX, HPDL, H3C12, TP53INP1, ASB2, SIAE, FXYD2, NMNAT1, SPATA12, PIK3R3, CCNE2, TUBA1A, ITGAM, NADSYN1, H2BC10, BCAT1, WSB1, PLEKHA4, RAD51C, TRIM3, APOBEC3G, ZNF540, SPAG5, ANXA4, GNL3, MYC, EDN2, MTHFD2L, NEU1, ADNP, TNFSF9, CSTB, PDLIM1, THAP12, H2AC12, MOB3B, VPS41, PYCR1, CD69, GABARAPL2, PCNX2, NCF2, TASL, NUDT14, TENT5A, CYP4F3, H2BC11, MAGED2, SLC20A1, SCAMP5, ELAPOR1, UQCC1, PDCD4, TM7SF3, AMIGO2, TOM1L2, AZIN1, PLA2G15, LCE1B, PLCD3, ACTA2, UROD, PCYT1B, NBPF3, ISCU, LCE1E, BHLHE40, IL27RA, PAN3, PGPEP1, EML2, APOL6, NKRF, SLC12A4, ARNT2, MFGE8, LACC1, SBF2, EEIG1, DRC3, PBXIP1, PPAT, GART, H1-5, GRN, SLC5A5, SIL1, DNAI3, HNRNPD, KLHL14, GDF15, SPATA7, ZNF385A, FRMPD2, RRM2, MRPS6, HMGCL, NEK2, CEACAM1, PNO1, LCE1C, H4C2, ZNF440, ZFYVE19, CSPG4, ZNF658, SPN, NFYA, TNFRSF10D, SCN2A, HADHB, CROT, H2AC14, NLRC4, CD9, AFF3, PROCR, ARHGEF3, DUT, ZC3H7A, GTF3A, TIAM2, GPR55, TNFRSF1B, HLA-DOA, APAF1, CIMAP3, GNPNAT1, GCNT3, IL12RB1, JADE3, PPCS, ASPA, GALNT10, GLB1L, PINK1, BLOC1S2, MTAP, TRA2B, TNFRSF10B, CALCOCO1, STAT2, BUB1, AURKA, AGPAT5, THEMIS2, MYO1A, OSCP1, LMNA, SRSF3, CSTA, ITGAL, YPEL2, TRIM38, SPRED2, EPHA4, PATJ, DHX9, PDE4B, CD27, KCTD11, SMARCA1, CALHM2, IL4I1, SLC46A1, NTPCR, TIGAR, C19orf38, KIAA1958, MISP, ACAD10, GPNMB, MRPL24, LPP, EIF1AX, ACTN1, CHRNA6, TSPAN33, BLVRB, SLFN12, EIF2AK4, PODXL, GUCY2C, ZFP90, IFT70A, SATB1, UTP4, ELF3, NAF1, UBE2D3, CAMP, PRF1, SGK1, OPRL1, LRP1, KAT2B, SESN3, ERAP2, BBS2, BAX, VCL, MAP3K12, LCN15, IQGAP3, STOX2, TP53I3, CCNB2, LGALS1, FAM13C, CHORDC1, IZUMO4, MRPL36, KCNN3, UNC13A, XPC, VMA22, ASTN2, FAM184A, DCUN1D5, HS1BP3, PPFIBP2, AMD1, NUP155, GM2A, BRIX1, BNIP5, FDXACB1, ACER2, AGRN, ADGRA2, SSPN, MCMBP, ORAI3, DNASE1L1, FGD2, MCM6, FAM111B, DNAL1, PPM1H, PSAT1, MDM2, APOBEC3B, XPOT, ACKR2, ARHGAP25, CKAP2, GLS2, AQP3, SLBP, ENOPH1, PAPLN, PLCL2, PDCD2, MYBPHL, SYT11, MYBPC2, HSPG2, CYSRT1, H2AC13, TMPRSS13, RBM47, LACTB, CHD2, CCDC125, DRAM1, NT5DC4, H2BC4, DNAI7, MMP11, RALB, DUSP10, LRP8, WDR3, HFE, MTURN, PIDD1, SWT1, NYNRIN, FCRL5, SESN1, CYGB, PPM1D, SCPEP1, RIOX2, DHX15, APOBEC3H, PLXNB2, RNF215, DDB2, APCDD1, ZBTB2, PSRC1, TRIM22, DENND1A, KREMEN2, FDXR, CPNE5, SEH1L, H1-4, REEP2, PTGS1, CALML6, BAG2, CDKN1A, SQSTM1, TASOR2, GSS, SMPDL3B, RBKS, GALNT11, FSD2, TENT5C, CTSC, ZBED3, ZNF460, KLHL30, PAK1IP1, CD86, FBXO22, SDC1, CYP4F2, ZBED8, INPP1

Column: mmc3.xlsx-Foglio1-GENE_NAME
Genes (37): EIF2S1, MAPK1, PRF1, CTSV, FADD, TRAF2, JUN, CAPN2, TRAF1, ITPR2, MCL1, PARP2, PIK3R3, TUBA1B, BIRC5, BAK1, MAP2K1, HRAS, LMNB1, LMNA, CTSZ, TUBA1A, MAP3K5, ATF4, MAP3K14, TNFRSF1A, DDIT3, NFKBIA, CASP6, TUBA1C, CTSC, ERN1, TNF, BCL2A1, HRK, ITPR1, CASP10

Column: mmc4.xlsx-Sheet1-Customer_Identifier
Genes (38): SERPINA9, BCL2L12, ITPKB, ISY1, PIM2, MCL1, BCL2A1, BCL2L15, BID, MYBL1, MYC, IRF4, S1PR2, MME, BCL2L13, CREB3L2, BAK1, UBXN4, BCL2L2, LIMD1, TNFRSF13B, BCL2, BAD, BCL2L11, CCDC50, BCL2L1, BIK, ASB13, BCL2L10, RAB29, R3HDM1, MAML3, BAX, BOK, WDR55, TRIM56, BCL2L14, HRK
